Paper: PMC9552819
Source: Rummagene, which extracts columns of genes from supplementary tables. Genes are given as human symbols even where the study used another organism, and not in the table's order.

Column: fonc-12-963096.pdf-6-Unnamed_1
Genes (34): MS4A4A, CD3D, ITGAX, HLA-DPA1, KIR2DS4, KIR2DL1, CD79A, CD1C, HLA-DRA, NOS2, ITGAM, KIR3DL2, NRP1, KIR3DL3, CCL2, KIR2DL3, CD3E, CD68, CCR7, CD8A, VSIG4, IRF5, CSF1R, KIR3DL1, HLA-DPB1, KIR2DL4, CD86, CD19, IL10, CD8B, CEACAM8, PTGS2, CD163, CD2

Column: fonc-12-963096.pdf-7-Unnamed_1
Genes (31): STAT4, TNF, GZMA, CD69, FOXP3, MYADM, STAT5A, STAT1, SELL, STAT6, GZMK, CXCL13, IL7R, IL2RA, DUSP4, TBX21, CX3CR1, HAVCR2, FCGR3A, BHLHE40, LAG3, CXCR6, IFNG, CXCR3, FGFBP2, CD4, TNFRSF9, LAYN, CCR7, TGFB1, CCR8
